Source: Rummagene, which extracts columns of genes from supplementary tables. Genes are given as human symbols even where the study used another organism, and not in the table's order.

Genes (14): CCDC85B CCNE2 NPIPB3 SCRIB COL5A3 COL16A1 MYO15B ATG16L2 MXRA8 ELOVL7 CROCC AGRN ACAP3 COL18A1
Column: 41467_2025_64213_MOESM1_ESM.pdf-6-FMO5_HDD_Up-regulated

Genes (18): MXRA8 ATG16L2 ELOVL7 MYO15B COL5A1 IQGAP2 CEP131 ACAP3 CROCC SC5D PHAF1 COL18A1 AGRN SCRIB CCDC85B PABPN1 COL16A1 COL5A3
Column: 41467_2025_64213_MOESM1_ESM.pdf-6-Unnamed_0

Paper: PMC12531332
